Source: Rummagene, which extracts columns of genes from supplementary tables. Genes are given as human symbols even where the study used another organism, and not in the table's order.

Genes (6): FAIM2, TMBIM1, GHITM, GRINA, TMBIM6, TMBIM4
Column: rsob-7-170045.nxml--name

Paper: PMC5451544
